Paper: PMC10501027
Gene lists read by software from the paper's tables and supplementary files (Rummagene). Names were converted to human gene symbols, whatever the organism studied; row order is not kept.

Column: 44192_2022_Article_8.nxml--Gene
Caption: old. He attended a special school and currently he can read and write. ADOS-2 (2**3**)  Rare potentially damaging or damaging exonic variants in P1 to P8 patientsCSF1Rchr10SQSTM1SPENATP2B2CHD3DLGAP1SV2AKDM4CIRF2BPLNRXN1CNTN4ZC3H4RANBP2KALRNEBF3
Genes (15): ATP2B2 CHD3 CNTN4 CSF1R DLGAP1 EBF3 IRF2BPL KALRN KDM4C NRXN1 RANBP2 SPEN SQSTM1 SV2A ZC3H4
